Source: Rummagene, which extracts columns of genes from supplementary tables. Genes are given as human symbols even where the study used another organism, and not in the table's order.

Genes (18): ALK, APC, ATM, BRAF, CTNNB1, EGFR, FBXW7, FGFR1, GNAS, KRAS, MAP2K1, MDM2, NRAS, PIK3CA, PTEN, SMAD4, TP53, VHL
Column: MOL2-13-2361-s007.xlsx-Blad1-Unnamed_3
Caption: of mutations, MAF, and number of mutant molecules per mL plasma is available in **Table S4**  Table S4. Overview of all available mutation data  Click here for additional data file

Paper: PMC6822250
